Paper: PMC10257621
Source: Rummagene, which extracts columns of genes from supplementary tables. Genes are given as human symbols even where the study used another organism, and not in the table's order.

Column: 12013_2023_Article_1133.nxml--Gene_Name
Caption: Raw mass spectrometric data of the two untreated biological replicates NT**1**  Identified proteins in resting microglia EVs shared with Microglia Vesiclepedia entriesALDOAANPEPANXA2CAPGCD14CD81CFL1EIF3FENO1FCER1GGAPDHGNAI2HIST1H2BPHSP90AA1HSPA8IQGAP1ITGB2LGALS3LPLMSNMYH9PDCD6IPPGAM1PGK1PKMRAB11ARAB7SDCBPSLC16A1
Genes (27): HSPA8, SDCBP, ITGB2, HSP90AA1, MSN, LGALS3, PDCD6IP, MYH9, ALDOA, LPL, EIF3F, GNAI2, GAPDH, PKM, PGAM1, ANPEP, ANXA2, CD14, FCER1G, CFL1, SLC16A1, CAPG, CD81, IQGAP1, ENO1, RAB11A, PGK1
